Source: Rummagene, which extracts columns of genes from supplementary tables. Genes are given as human symbols even where the study used another organism, and not in the table's order.

Genes (33): ITGAV, THY1, PDPN, ITGB1, CD14, CD63, CD24, ITGA1, CD34, ITGA6, FAP, MCAM, ICAM1, DES, ITGA5, PTPRC, CD86, CD44, PDGFRB, CD38, DPP4, CD74, POSTN, ITGA2, MSLN, PLAUR, ENTPD1, PDGFRA, CD80, VCAM1, NT5E, VIM, PECAM1
Column: 12943_2025_Article_2541.nxml--Mesenchymal_stroma_panel_extracellular

Genes (6): CCL20, PHLDA2, AREG, PLAUR, IL11, TIMP1
Column: 12943_2025_2541_MOESM1_ESM.pdf-4-Unnamed_9

Genes (12): IL32, COL1A1, COL8A1, FN1, CXCL12, ITGA2, ITGA6, CCL5, IL11, IL33, ITGB1, CXCL8
Column: 12943_2025_2541_MOESM1_ESM.pdf-12-CCL20

Genes (7): CCL5, CCL20, CXCL12, CXCL2, COL4A4, CXCL8, CXCL1
Column: 12943_2025_2541_MOESM1_ESM.pdf-16-H

Genes (10): DES, POSTN, TAGLN, FAP, PDGFRB, ACTA2, IL6, CCN2, CXCL2, CXCL12
Column: 12943_2025_2541_MOESM1_ESM.pdf-21-Unnamed_43

Paper: PMC12903562
